Paper: PMC6218130
Source: Rummagene, which extracts columns of genes from supplementary tables. Genes are given as human symbols even where the study used another organism, and not in the table's order.

Column: jad-65-jad180400.nxml--Gene
Caption: designed by TSING KE biological technology (Wuhan, China) and their sequences are available in **Table 1**  PCR primers for quantitative real-time PCRADD3MT1MT2NOTCH2RAB31EHD1VCANMSX1HEY2EHD3
Genes (8): EHD3, EHD1, RAB31, VCAN, NOTCH2, HEY2, MSX1, ADD3
